Paper: PMC6011082
Source: Rummagene, which extracts columns of genes from supplementary tables. Genes are given as human symbols even where the study used another organism, and not in the table's order.

Column: SCI2018-5340756.nxml--Gene
Caption: μM. Sequences of the primers used in the quantitative real-time PCR are listed in **Table 2**  Sequences of primers used in qPCRPPARγR:STAT5ASREBP-1cp53p21BCL-2TET3TET2DNMT1BECLIN-1LC3LAMP2PINKPARKINMNF1FIS1EIF2αCHOPPERKBIPIL-6GLUT4APLNGAPDH
Genes (16): APLN, DDIT3, DNMT1, EIF2AK3, FIS1, GAPDH, IL6, LAMP2, MAP1LC3A, PPARA, SLC2A4, STAT5A, TCEAL1, TET2, TET3, UQCC2
